Paper: PMC8501715
Gene lists read by software from the paper's tables and supplementary files (Rummagene). Names were converted to human gene symbols, whatever the organism studied; row order is not kept.

Column: 12863_2021_997_MOESM1_ESM.xlsx-SU_I-Unnamed_3
Caption: are located in the intronic regions and 22 sequences are of intergenic origin (Fig. **1**)  Additional file 1: Supplementary Table S1. Human hsa-mir-548 family pre-miRNA sequence locations in human genome. Supplementary Table S2. Hsa-mir-548 family miRNAs expressed in reproductive tissues. Supplementary Table S3. Reactome pathways of predicted miRNA targets
Genes (45): GFI1B IGF2BP2 SYNE2 DPY19L1 KIAA1217 ERBB4 TMEM232 SEC61A2 TPST2 ARHGAP6 PPFIA1 LPIN1 HS3ST4 GPC5 FSHR MTUS1 CD58 PHF2 SFRP1 PITPNC1 ATAD2 FAM184A ST8SIA4 HS3ST3A1 PRIM2 FHIT CTPS2 SYTL5 CNTNAP2 ATP6V0A1 SHOC2 RALGAPB RASSF3 GALNT7 CAMK1D PRKRIP1 CDC16 FBXL20 DMD NETO1 ZFR SHROOM3 PCDH15 MRE11 RADX
